Paper: PMC12120738
Gene lists read by software from the paper's tables and supplementary files (Rummagene). Names were converted to human gene symbols, whatever the organism studied; row order is not kept.

Column: ADVS-12-2407671-s001.docx-2-Gene_name
Genes (8): NPC1L1 POU5F1 FASN HMGCS1 DUSP9 AFP SREBF2 SQLE
